Paper: PMC12378125
Gene lists read by software from the paper's tables and supplementary files (Rummagene). Names were converted to human gene symbols, whatever the organism studied; row order is not kept.

Column: DataSheet1.csv--x
Genes (72): AMBRA1, ATF4, ATG5, ATG9A, ATG9B, BCL2L1, BCL2L13, BECN1, BECN2, BNIP3, BNIP3L, CALCOCO2, CITED2, CSNK2A1, CSNK2A2, CSNK2A3, CSNK2B, E2F1, EIF2AK3, FIS1, FOXO3, FUNDC1, GABARAP, GABARAPL1, GABARAPL2, HIF1A, HRAS, JUN, KRAS, MAP1LC3A, MAP1LC3B, MAP1LC3B2, MAP1LC3C, MAPK10, MAPK8, MAPK9, MFN1, MFN2, MITF, MRAS, NBR1, NRAS, OPTN, PGAM5, PINK1, PRKN, RAB7A, RAB7B, RELA, RHOT1, RHOT2, RPS27A, RRAS, RRAS2, SP1, SQSTM1, SRC, TAX1BP1, TBC1D15, TBC1D17, TBK1, TFE3, TFEB, TOMM7, TP53, UBA52, UBB, UBC, ULK1, USP15, USP30, USP8

Column: DataSheet2.csv--gene
Genes (26): ACOX2, ALDH1A1, BAG3, CD86, CHRM3, CNN3, EPB41L3, FCER1G, FGD5, FHL2, FREM1, GPC5, IL15, ITGB2, KRT17, MPPED2, MYCT1, NCKAP1, NFIB, PBX1, PGM5, PTK2, RNF150, SPRED1, TMEM98, VIP
